Source: Rummagene, which extracts columns of genes from supplementary tables. Genes are given as human symbols even where the study used another organism, and not in the table's order.

Genes (21): BRAF, CBL, CEBPA, ETV6, EZH2, GATA2, IDH1, IDH2, JAK2, KRAS, NF1, NPM1, NRAS, PTPN11, RUNX1, SF3B1, SRSF2, STAG2, TET2, TP53, U2AF1
Column: 41467_2024_46134_MOESM1_ESM.pdf-2-BCOR

Genes (8): ATRX, BCOR, BCORL1, KDM6A, PHF6, PIGA, STAG2, ZRSR2
Column: 41467_2024_46134_MOESM1_ESM.pdf-16-Gene

Genes (63): ABL1, ASXL1, BCOR, BCORL1, BRAF, CALR, CBL, CDKN2A, CEBPA, CSF3R, CUX1, DDX41, DNMT3A, EED, ETNK1, ETV6, EZH2, FBXW7, FLT3, GATA1, GATA2, GNAS, IDH1, IDH2, IKZF1, JAK2, JAK3, KDM6A, KIT, KMT2A, KRAS, LUC7L2, MPL, MYD88, NF1, NOTCH1, NPM1, NRAS, PAX5, PHF6, PIGA, PPM1D, PRPF8, PTEN, PTPN11, RAD21, RIT1, RUNX1, SETBP1, SF3B1, SH2B3, SMC1A, SMC3, SRSF2, STAG2, STAT3, STAT5B, SUZ12, TET2, TP53, U2AF1, WT1, ZRSR2
Column: 41467_2024_46134_MOESM1_ESM.pdf-20-Gene

Genes (29): ASXL1, BCOR, BRAF, CBL, CEBPA, DNMT3A, ETV6, EZH2, GATA2, IDH1, IDH2, JAK2, KIT, KRAS, MPL, NF1, NPM1, NRAS, PHF6, PTPN11, RUNX1, SETBP1, SF3B1, SRSF2, STAG2, TET2, TP53, U2AF1, ZRSR2
Column: 41467_2024_46134_MOESM5_ESM.xlsx-Supplementary_Data_2-Unnamed_1

Genes (286): ACTL6A, AHNAK, AK6, ANKHD1, APOBEC3B, APOBEC3G, ARID1A, ARID1B, ARID2, ASH2L, ATM, AURKA, BCL7A, BCL7B, BCL7C, BICRA, BLM, BPTF, BTK, CAMK2D, CAND1, CARM1, CBFB, CDK13, CDKN2AIP, CHD3, CHD7, CHTF18, CIT, CNOT1, CNOT11, CNOT3, CNOT9, CNP, CSNK2A1, CTBP1, CUL4A, DBR1, DCP1A, DCP2, DDX1, DDX18, DDX21, DDX24, DDX3X, DDX3Y, DDX42, DDX5, DDX50, DDX54, DDX6, DDX60L, DHX15, DHX30, DHX36, DHX38, DHX9, DIDO1, DKC1, DPF2, EDC4, ELAVL1, EP400, EWSR1, EXOSC1, FAM120A, FAM120B, FANCI, FEN1, FKBP8, FUBP1, FUBP3, FXR1, GATAD2A, GIGYF2, GTF2H4, GTF3C1, GTF3C2, GTF3C3, H1-10, H1-3, H1-5, H2AC1, HCLS1, HDAC3, HELZ, HELZ2, HERC2, HMG20A, HNRNPA0, HNRNPA1, HNRNPA1L2, HNRNPA2B1, HNRNPA3, HNRNPAB, HNRNPD, HNRNPDL, HNRNPF, HNRNPH1, HNRNPH2, HNRNPH3, HNRNPK, HNRNPL, HNRNPLL, HNRNPM, HNRNPR, HNRNPU, HNRNPUL1, HNRNPUL2, HOXA10, HUWE1, ILF2, ILF3, IQGAP3, KDM1A, KDM5C, KEAP1, KHDRBS1, KMT2A, KMT2D, LAMTOR1, LARP4B, LBR, LIG3, MAP2K2, MAT2A, MATR3, MBD3, MED1, MED11, MED12, MED13, MED13L, MED14, MED16, MED17, MED21, MED23, MED24, MEF2C, METTL17, MKI67, MOV10, MPRIP, MSH2, MTA3, MYCBP2, NAA40, NAT10, NCAPD2, NCAPD3, NCBP1, NCOA6, NCOR1, NKRF, NOC4L, NONO, NOP16, NSMCE4A, NUMA1, NUP107, NUP133, NUP155, NUP160, NUP205, NUP214, NUP62, NUP88, ORC2, ORC3, ORC5, PABPC1, PABPC4, PAXIP1, PBRM1, PCBP2, PDCD6, PDK1, PDS5A, PDS5B, PHF10, PHF14, PHF5A, PHF6, POLA1, POLD3, POLE, POLR2E, POLR2G, POLR2H, POLRMT, PPP1CA, PPP1CB, PPP1CC, PPP1R12A, PPP1R9B, PPP2R2A, PPP2R5D, PPP6R1, PRKDC, PRMT1, PSPC1, PTPN1, PTPN2, PTPRF, PUM1, PURA, RANBP2, RB1, RBBP4, RBBP5, RBBP7, RBM14, RBMX, RFC2, RFC4, RHEB, RNF213, RNH1, RNMT, RRP8, RTCB, RUNX1, RUNX3, RUVBL1, SATB1, SCAF4, SERBP1, SETD1A, SFPQ, SIRT6, SKIC2, SKIC3, SKP1, SKP2, SLIRP, SMARCA2, SMARCA4, SMARCB1, SMARCC1, SMARCC2, SMARCD1, SMARCD2, SMARCD3, SMARCE1, SMC2, SMC4, SMC5, SPI1, SRPK1, SRRT, STAT3, STRBP, SUB1, SUPT5H, SUZ12, SYNCRIP, TAF15, TARBP1, TBL1XR1, TCF20, TOP3B, TOX4, TRIM21, TRIP13, TRRAP, UBR4, UBR5, USP10, USP15, WDR82, WRN, WT1, XPOT, XRN1, XRN2, YLPM1, YTHDC2, YTHDF1, YTHDF2, ZC3H4, ZFR, ZNF292, ZNF326, ZNF668, ZNF687
Column: 41467_2024_46134_MOESM6_ESM.xlsx-Supplementary_Data_3-Unnamed_1

Genes (1109): ABCA6, ABCA9, ABCC4, ABCG1, ABCG2, ABHD12B, ABHD15, ABHD17B, ABHD17C, ABO, ACHE, ACKR4, ACOT11, ACP2, ACP5, ACSL3, ACTB, ACY3, ADA, ADAMTS10, ADAMTS4, ADAMTS6, ADARB2, ADPRM, AFF1, AFF3, AIF1, AIFM3, AIRIM, AJAP1, AKR1C1, AKT1, AKT3, ALDH3B1, ALS2, AMIGO2, AMZ1, AMZ2, ANGPTL2, ANKRD27, ANKRD34A, ANKRD37, ANKRD40, ANKS6, ANO10, AOX1, AP3M2, APOBR, APOD, APOLD1, APPL1, APPL2, AR, ARF3, ARG2, ARHGAP10, ARHGAP39, ARHGEF10, ARHGEF17, ARHGEF5, ARID1B, ARID3B, ARIH2, ARL14EP, ARL5C, ARLN, ARMC12, ARPC2, ARRDC2, ART4, ASAH1, ASL, ASTE1, ATG9B, ATOSA, ATOSB, ATP10A, ATP1A3, ATP1B2, ATP6AP1, ATP6V1G2, ATXN1, B3GALNT2, B9D1, BAALC, BACE1, BAG1, BATF3, BBX, BCAP29, BCAR3, BCL11A, BCL2L14, BCL7A, BGLAP, BIK, BIVM, BLNK, BLOC1S4, BMI1, BMP3, BOD1, BRF1, BRME1, BTBD6, BTLA, BUD13, C17orf58, C1QTNF12, C1S, C3orf62, C4orf33, C5orf34, C6orf120, C6orf136, C6orf62, C7, CADM4, CALHM6, CALU, CAND1, CAND2, CAPG, CAPN1, CAPN13, CAPN14, CAPN2, CAPNS1, CAPZB, CARD11, CASTOR2, CATSPER1, CATSPER2, CATSPER3, CBLB, CBR3, CCDC112, CCDC117, CCDC174, CCDC183, CCDC24, CCDC42, CCDC69, CCDC87, CCL18, CCL25, CCNG1, CCNYL1, CCZ1, CD109, CD151, CD248, CD2AP, CD33, CD58, CD5L, CD63, CDC42, CDC42BPB, CDC42EP3, CDC42SE1, CDC5L, CDH26, CDH4, CDH6, CDHR5, CDIP1, CDK18, CEACAM21, CENPF, CEP135, CEP152, CEP68, CERCAM, CERS6, CFAP20, CFAP43, CFAP96, CFAP97D1, CFL1, CFP, CHAC1, CHFR, CHKA, CHL1, CHMP1A, CHMP1B, CHORDC1, CHRDL1, CHRFAM7A, CHRNA7, CHTOP, CIB2, CLDN10, CLEC11A, CLEC4C, CLIP4, CLK4, CLN8, CLTB, CMKLR1, CNN2, CNOT6L, CNPY2, COBL, COBLL1, COL1A1, COL1A2, COL24A1, COL26A1, COL5A2, COL6A1, COL6A2, COMMD3, COMMD5, CORO1B, CORO6, COX19, CPA6, CPD, CPPED1, CRAMP1, CRB1, CREB3L2, CREG1, CRHBP, CRIM1, CRIP2, CRIPT, CRLF2, CRNKL1, CRTAM, CRYL1, CSF2RB, CSKMT, CSRP1, CST3, CSTF2T, CTDSP1, CTSA, CTSK, CUL4B, CXCL12, CYB5R3, CYP2F1, CYP46A1, CYTL1, DACH1, DCAF5, DCAF8, DCK, DCT, DDR1, DDX39B, DDX59, DEFA3, DENND11, DEPP1, DHCR24, DHDH, DHRS1, DLC1, DLG3, DLG5, DLGAP2, DLL1, DMXL1, DMXL2, DNAH12, DNAJB2, DNAJB4, DNAJC1, DNAJC30, DNASE1L1, DNASE1L3, DNASE2, DNM2, DNTT, DOCK4, DOCK5, DOCK6, DOCK9, DPCD, DRD4, DTD1, DTNBP1, DUSP23, DYRK3, DZANK1, E2F3, EBF1, EDEM1, EDNRB, EED, EFHB, EGFL8, EID2, EIF2A, ELK4, ELMO1, EMP3, EOLA1, EPB41L5, EPHB3, EPHB4, EPM2AIP1, ERCC6L2, ERFE, ERICH6, ERP29, ESYT1, ETV6, EVA1B, EYA1, F2R, FAAH, FAM111B, FAM167A, FAM221B, FAM222B, FAM50A, FAM53A, FANK1, FBXL14, FBXO24, FBXO34, FBXW11, FCER1G, FCHO2, FCMR, FCRLA, FERMT3, FGD1, FKBP9, FKBPL, FLNA, FLT3, FNBP1L, FNBP4, FNDC3A, FNIP2, FOSL2, FOXO1, FPGT-TNNI3K, FRYL, FSD1L, FSIP1, FSTL1, FTL, FUCA2, FXYD7, FYTTD1, GAB1, GABRD, GAL3ST1, GALC, GALNS, GALNT1, GALNT11, GALNT14, GARNL3, GAS2L1, GAS6, GATAD2A, GBP2, GBP4, GBP7, GCHFR, GCLM, GCSAM, GCSAML, GDAP1, GEMIN4, GGH, GH1, GHDC, GLB1, GLCCI1, GLI1, GLI3, GLYATL2, GNA12, GNAI2, GNG11, GNG7, GNPTG, GPBP1, GPC3, GPM6B, GPR162, GPR171, GPR19, GRAMD1B, GRK5, GSC, GSPT2, GTF2A1, GTF2IRD1, GTPBP8, GUCA1B, GUCY2D, GYPE, H1-0, H2AC8, H3C4, H3C6, H4C14, H4C8, HACD1, HADH, HAX1, HECA, HELB, HERC1, HESX1, HEXA, HEY2, HHIPL2, HNRNPLL, HOMER1, HOPX, HOXB4, HPGD, HPS1, HPS4, HS1BP3, HS3ST1, HS3ST4, HSBP1, HSF5, HSH2D, HSPA1A, HSPA1L, HSPD1, HSPH1, HTR1F, HUS1, HYAL3, HYLS1, ID4, IFI16, IFI27L2, IFNLR1, IGFBP2, IGFBP3, IGFBP5, IL18BP, ILK, IMP3, IMPDH1, ING2, INPP1, INPPL1, IRAG2, IRF7, IRF8, ISG20, ITGA1, ITGA2B, ITGA8, ITGAX, ITGB8, ITM2C, JAM2, JCAD, JMY, JPT1, KASH5, KAT6A, KCNA3, KCNA5, KCNG2, KCNH8, KCNK10, KCNK12, KCNQ3, KCTD15, KCTD18, KCTD19, KCTD20, KCTD5, KDM5D, KIAA1958, KIFC3, KLC2, KLHDC9, KLHL13, KLHL26, KLHL3, KLHL6, KMT2A, KYNU, L3MBTL4, LACTB, LAG3, LAIR2, LAMA3, LAMP1, LAMTOR1, LAPTM4B, LCA5L, LCN10, LCN6, LDHB, LDLRAD4, LDOC1, LEMD2, LGALS12, LGI4, LGMN, LILRA4, LINGO3, LIPC, LMLN, LOXL3, LPAR5, LRCH1, LRMDA, LRP12, LRP6, LRPAP1, LRRC2, LRRC3, LRRC36, LRRK1, LRRN2, LSM2, LST1, LY9, LYN, LYPD5, LYSMD1, MACROD2, MACROH2A2, MAF, MAGED4, MAGED4B, MAGEH1, MAMDC2, MAML3, MANEAL, MAP1A, MAP4K2, MAPK8IP2, MAPKAPK3, MAPRE2, MARCHF3, MARCHF5, MARF1, MAST4, MATN2, MCC, MDN1, ME3, MED7, MEF2A, MEI4, MERTK, MFAP4, MGAT4B, MGAT5B, MICAL2, MIER2, MIMS1, MIPOL1, MIS12, MKLN1, MLLT10, MLXIP, MMAA, MMP11, MMP7, MN1, MOCS3, MOSPD1, MRFAP1, MRFAP1L1, MROH1, MRPL50, MSN, MST1R, MTARC2, MTMR12, MTUS1, MTX1, MXD4, MYBPC3, MYCN, MYLK, MYO1F, MYO5C, MYOM2, MZB1, NAA25, NAGLU, NAIF1, NCF4, NCK1, NCR3LG1, NCSTN, NDRG1, NDRG4, NDUFAF7, NECTIN2, NEDD1, NFE2L3, NFYA, NGFR, NIBAN3, NINJ2, NKRF, NMB, NOA1, NOG, NOL7, NOS2, NOS3, NPC1L1, NPPC, NPR3, NR2C2, NR3C1, NR5A2, NR6A1, NRF1, NSMCE3, NTMT1, NTRK1, NUCB1, NUDT5, NUP210L, NUPR1, ODF2L, OFD1, OLFM4, ORAI1, ORAI2, OS9, OSMR, OTOA, OTUB1, OTUD4, OXSM, P2RY14, P2RY8, PABIR1, PACSIN1, PAIP2, PAN3, PANX2, PAPOLG, PAPSS1, PAQR5, PAQR9, PARP15, PCDHB15, PCDHGA10, PCDHGB6, PCDHGB7, PCDHGC3, PCDHGC4, PCDHGC5, PCYT2, PDE12, PDE6G, PDE9A, PDGFC, PDGFRA, PDGFRB, PDLIM5, PDLIM7, PDP2, PER2, PEX11G, PEX12, PEX5, PFKFB2, PFN1, PGBD1, PGBD4, PGK1, PHF3, PHF6, PHF8, PHIP, PHKG2, PHLPP1, PHTF2, PHYHIP, PIF1, PIGS, PIK3CB, PILRA, PIM2, PIMREG, PIP4K2C, PIP5K1B, PITPNM1, PIWIL2, PKDREJ, PKN1, PLA2G1B, PLAC8L1, PLAGL2, PLCG1, PLCXD2, PLD1, PLEK, PLEKHH1, PLEKHN1, PLP2, PLPP3, PLXDC2, PLXNA2, PLXNA4, PMPCB, PNPLA6, PNRC1, PNRC2, POGLUT2, POLB, POLE4, POLR2E, POLR2L, POLR2M, PPAT, PPM1H, PPM1J, PPM1K, PPM1L, PPP1CA, PPP1R13L, PPP1R16B, PPP1R26, PPP1R3G, PPP3CC, PPT1, PQBP1, PRADC1, PRCC, PRCP, PRDM10, PRELID1, PRKACA, PRKCD, PRKRIP1, PROC, PROK2, PROM1, PRPF4, PRR3, PRRT1, PRXL2A, PRXL2B, PSD2, PSD3, PTGES3L, PTGS1, PTK2, PTK2B, PTPN1, PTPN12, PTPN13, PTPN18, PTPN6, PTPN7, PTPRS, PUM1, PVR, QRFP, QSOX1, RAB5IF, RADIL, RAG1, RALB, RANBP2, RAP2C, RARRES2, RASAL2, RASD1, RASGRP3, RASGRP4, RBM12, RBM12B, RBM17, RBM38, RBMS3, RBMXL1, RENBP, RERE, RFX5, RGPD4, RGS12, RGS19, RGS9, RHD, RHOB, RIBC2, RIC8A, RIMKLB, RIOK2, RMDN2, ROGDI, ROPN1L, RPH3AL, RPN2, RPP14, RRAGA, RRAGD, RSBN1L, RSPO4, RSU1, RTN4RL2, RUBCNL, RUNDC1, RUNX1, RUNX2, RWDD3, RXRB, S100A10, S100A16, SACS, SATB1, SAV1, SAXO2, SAYSD1, SC5D, SCD5, SCLT1, SCN2A, SCN3A, SCT, SDC4, SDF4, SDK2, SEC11A, SEC24D, SEC61A2, SEMA6C, SERHL2, SERINC3, SERPINE2, SERPINF1, SERTAD3, SESN1, SESTD1, SETBP1, SETD7, SF3A2, SFMBT2, SFT2D3, SFXN5, SGMS2, SH2D4B, SHKBP1, SHROOM1, SHROOM2, SHTN1, SIAH2, SIGLEC10, SLC16A14, SLC16A5, SLC23A1, SLC25A24, SLC25A30, SLC25A34, SLC2A5, SLC35A2, SLC35A4, SLC35B2, SLC35D1, SLC35E4, SLC36A1, SLC38A11, SLC41A1, SLC5A11, SLC75A1, SLCO3A1, SLCO5A1, SLITRK4, SLX1B, SMAD1, SMAD4, SMAP1, SMOC1, SMPD1, SMPD3, SMPDL3B, SMS, SNAPC1, SNORC, SNRPN, SNX10, SNX25, SOX4, SOX6, SP4, SPARC, SPATA13, SPI1, SPIB, SPIN3, SPIN4, SPIRE1, SPNS3, SPRY2, SPTA1, SQLE, SRP19, SRPK3, SRPX, ST3GAL1, ST3GAL6, ST6GALNAC4, ST8SIA5, ST8SIA6, STARD9, STOX1, STRC, STXBP2, STXBP5, SUSD1, SVEP1, SYNGR2, SYNPO, TAF7, TAGLN2, TASL, TBC1D17, TBCC, TBX3, TBXAS1, TCEANC, TCF12, TCF4, TCN2, TDRD3, TERT, TES, TESC, TET1, TF, TGFB3, TGFBRAP1, TGIF1, TGOLN2, TGS1, THAP5, THAP9, THBS3, THSD7A, TIAL1, TIE1, TIGD2, TIMP1, TLN1, TLR9, TMBIM1, TMEM115, TMEM130, TMEM135, TMEM156, TMEM200A, TMEM221, TMEM255B, TMEM263, TMEM268, TMEM53, TMEM63A, TMEM70, TMEM97, TMPRSS13, TNC, TNFSF4, TOB2, TOMM40L, TOP1, TPM2, TPM3, TPMT, TPPP3, TRAT1, TRDMT1, TREM1, TREML2, TRIB3, TRIM23, TRIM46, TRIO, TRMT10C, TRPM2, TRPM5, TSC22D1, TSC22D2, TSHR, TSHZ1, TSKU, TSPAN13, TSPAN2, TSPAN4, TSPAN7, TSPYL4, TSSC4, TSSK6, TSTD3P, TTC24, TTC28, TTC39A, TTC39C, TTLL7, TTYH1, TUBA8, TUBG2, TXLNB, TXNDC5, TXNIP, TYSND1, UBE2B, UGGT2, UHRF2, UMODL1, UNC13D, UNK, URAD, URGCP, USB1, USE1, USP11, USP18, USP22, USP31, USP36, USP42, USP45, USPL1, UTP3, VAMP3, VASH2, VASP, VAT1, VCAM1, VEGFB, VGLL4, VPREB1, VPS9D1, VSIG10L, VWA7, WARS1, WASHC2A, WASHC5, WDFY1, WDFY3, WDR1, WDR35, WDR5B, WFS1, WWC2, WWC3, WWTR1, XAB2, XCL1, XCL2, XKR9, XPA, XPO1, XXYLT1, YPEL3, YPEL4, YTHDC2, ZBED6, ZBED8L, ZBTB6, ZBTB9, ZC3H10, ZCCHC7, ZDHHC14, ZDHHC23, ZFAT, ZFHX3, ZG16B, ZHX2, ZKSCAN5, ZNF22, ZNF33A, ZNF397, ZNF419, ZNF430, ZNF503, ZNF532, ZNF547, ZNF557, ZNF608, ZNF614, ZNF625, ZNF627, ZNF675, ZNF681, ZNF721, ZNF764, ZNF770, ZNF775, ZNF787, ZNF804A, ZNF830, ZNG1A, ZNHIT2, ZNRF2, ZSCAN9, ZUP1
Column: 41467_2024_46134_MOESM10_ESM.xlsx-Supplementary_Data_7-Supplementary_Data_7_Differential_expressed_genes_in_PHF6-mutated_AML

Genes (1919): AAR2, AATF, ABCA3, ABCA6, ABCA8, ABCA9, ABCB6, ABCC4, ABCG1, ABCG2, ABHD14A, ABHD14B, ABHD17A, ABHD17B, ABHD17C, ABHD2, ABI1, ABRACL, ABTB2, ACACB, ACAD11, ACADM, ACADSB, ACKR3, ACKR4, ACOT1, ACOT2, ACOXL, ACP1, ACP5, ACR, ACSL6, ACTN4, ACTR3, ACTRT3, ACY3, ACYP2, ADAM33, ADAMTS10, ADAMTS3, ADARB1, ADCYAP1, ADGRB3, ADGRD1, ADGRF1, ADGRF3, ADNP2, ADPRH, ADRB1, ADRB2, ADRM1, ADSS2, AFDN, AFF1, AFF3, AFF4, AGA, AGAP1, AGAP3, AGAP9, AGPAT2, AHDC1, AHSA1, AIFM3, AIMP1, AJAP1, AK1, AK2, AKAP7, AKAP8L, AKT3, ALAS1, ALDH1B1, ALDH3B1, ALDH6A1, ALG10B, ALG8, ALS2, AMFR, AMH, AMIGO2, AMMECR1, AMZ1, ANAPC2, ANKFN1, ANKRD13A, ANKRD13C, ANKRD24, ANKRD27, ANKRD29, ANKRD33B, ANKRD37, ANKRD40, ANKRD42, ANKRD49, ANKS6, ANO7, ANP32A, ANP32B, ANTKMT, ANXA1, AOX1, AP1B1, AP1G1, AP3M2, AP4B1, APAF1, APH1A, APLF, APOBR, APOL6, APOM, APP, APPL2, AR, ARAP2, ARG2, ARHGAP39, ARHGAP42, ARHGEF10, ARHGEF40, ARHGEF5, ARHGEF7, ARID5B, ARK2C, ARK2N, ARL6IP5, ARMC9, ARMCX4, ARMCX5, ARNT2, ARPC5L, ARRDC2, ARRDC4, ARSB, ARSD, ARSK, ARTN, ASAP3, ASCL2, ASH1L, ASPH, ASPHD1, ASPNAT, ASRGL1, ASXL1, ATAD5, ATG14, ATG4D, ATG9A, ATOSA, ATP10A, ATP5PO, ATP6V0E1, ATP8B3, ATPSCKMT, ATXN7L3, B3GALNT1, B4GALNT3, B9D1, BAALC, BABAM1, BACH2, BAP1, BARD1, BAZ1A, BAZ2A, BBS4, BBS9, BBX, BCAM, BCAP31, BCAR3, BCAS3, BCAS4, BCAT1, BCAT2, BCL11A, BCL2L1, BCL2L13, BCL2L14, BCL9, BDNF, BEND4, BEST3, BGLAP, BHLHA15, BIK, BLNK, BMAL1, BMF, BMI1, BMPER, BORCS7, BRAT1, BRD1, BRF1, BRI3BP, BRME1, BROX, BRPF3, BSDC1, BTAF1, C12orf42, C1GALT1C1, C1QL1, C1QTNF12, C1R, C1S, C1orf21, C1orf56, C20orf204, C3orf52, C4BPB, C5orf24, C8orf88, CA6, CABIN1, CACNA1H, CACNA1I, CACNB3, CALCRL, CALHM6, CALN1, CALR, CALU, CAMK1D, CAMKK2, CAND1, CAND2, CAPN13, CAPN14, CAPN5, CAPN6, CAPS2, CARD11, CARD19, CARD9, CARMIL1, CARNS1, CASP10, CASTOR2, CAT, CATSPER1, CBFB, CBLB, CBLN3, CBY1, CCDC112, CCDC117, CCDC149, CCDC169, CCDC174, CCDC183, CCDC24, CCDC6, CCDC61, CCDC73, CCDC78, CCL25, CCNA1, CCND1, CCND3, CCNE2, CCNG1, CCNT2, CCNY, CCPG1, CCR10, CCR6, CCR9, CCSAP, CCT5, CD109, CD151, CD200, CD248, CD33, CD58, CD63, CD74, CD79A, CD9, CDC40, CDH4, CDHR3, CDHR5, CDIP1, CDK18, CDK20, CDK5, CDK5RAP3, CDK9, CDKL1, CDYL2, CEACAM19, CEACAM21, CEBPE, CEBPZOS, CEMIP, CENPH, CEP104, CEP120, CEP19, CEP44, CEP85, CERCAM, CETN2, CFAP119, CFAP263, CFAP410, CFAP43, CFAP58, CFAP97, CFAP97D1, CFD, CHD1, CHD3, CHD5, CHMP4A, CHRDL1, CHRM3, CHRNB1, CIB2, CIC, CIITA, CIMAP3, CIMIP2A, CINP, CIRBP, CLC, CLDN12, CLDN4, CLEC11A, CLEC14A, CLEC2B, CLEC4C, CLGN, CLIC2, CLK4, CLMB, CLN8, CMTM3, CNKSR2, CNMD, CNPY3, CNPY4, CNTNAP2, COA3, COA8, COBL, COBLL1, COIL, COL25A1, COL4A4, COL6A1, COL6A2, COLGALT1, COMMD3, COPE, CORO1B, CORO6, CORO7, COX4I1, CPAP, CPED1, CPLANE2, CPLX1, CPNE5, CPNE7, CPT1C, CRACR2B, CRADD, CRAMP1, CREBBP, CREBRF, CREG2, CRELD1, CRHBP, CRLF2, CRTC3, CRY2, CRYM, CSF2RB, CSGALNACT1, CSNK1E, CSNK1G3, CSNK2A2, CSPP1, CST3, CTDNEP1, CTDSP2, CTH, CTNNB1, CTSA, CTSC, CTSW, CUEDC1, CXCL16, CXXC5, CYB5D1, CYGB, CYLD, CYP2C8, CYP46A1, CYP7B1, CYREN, CYTH1, CYTIP, DAB2IP, DAD1, DAGLA, DCAF16, DCAF8, DCHS1, DCP1A, DCP2, DCTN3, DCTN4, DCUN1D1, DDA1, DDHD1, DDHD2, DDIT4, DDR1, DDR2, DELE1, DENND6A, DEPP1, DERL2, DERL3, DESI2, DGCR6, DHDH, DHRS3, DHRS7, DHRS7B, DHX36, DHX8, DIAPH2, DIPK1A, DIPK1B, DISP3, DIXDC1, DKK1, DLC1, DLEC1, DLG3, DLG4, DLGAP2, DLST, DMD, DMGDH, DMPK, DMWD, DNAAF11, DNAAF2, DNAAF3, DNAAF4, DNAH1, DNAH14, DNAH7, DNAJB2, DNASE1L3, DND1, DNTT, DOC2A, DOCK1, DOCK5, DOCK6, DOCK9, DOP1B, DPAGT1, DPEP2, DPP4, DPY19L2, DR1, DRC5, DRC9, DSEL, DSTN, DTX1, DTX4, DUS1L, DUS2, DUSP18, DUSP28, DYNC1LI2, DYNLL1, DYNLL2, DYNLRB1, DYNLT1, DYRK2, DYRK3, E2F1, E2F2, EBF1, ECH1, ECHDC3, ECSIT, EDEM1, EDEM2, EDNRB, EEF1AKMT1, EEF1D, EEF2K, EFCC1, EFNA1, EFNB1, EHD1, EID1, EIF2A, EIF2AK3, EIF2B4, EIF2D, EIF3D, EIF3F, EIF3K, EIF3L, EIF4G1, EIF4H, ELF2, ELFN2, ELK4, EMC1, EML2, EML3, EML4, ENAH, ENDOU, ENSA, ENTPD4, ENTPD7, EPB41L2, EPB41L4A, EPB41L5, EPHA2, EPHA4, EPS15L1, EPSTI1, ERC1, ERCC1, ERLIN1, ERMN, ERO1B, ESR1, ESR2, ESYT1, ETS1, ETS2, EVA1B, EVL, EXD2, EXOG, EXOSC4, EXT2, EXTL2, F2R, F2RL1, FAAP20, FABP5, FAF2, FAM111B, FAM161B, FAM167A, FAM171A1, FAM171B, FAM174B, FAM177B, FAM194C, FAM20B, FAM227A, FAM229A, FAM3A, FAM50A, FAM76B, FANK1, FARP1, FARSA, FAT3, FAT4, FAU, FBXL13, FBXL14, FBXL3, FBXO3, FBXO30, FBXO32, FBXO33, FBXO8, FBXW4, FBXW7, FGF11, FGFRL1, FHIP1A, FHIP2A, FHL1, FHOD1, FIZ1, FKBP4, FKBP7, FKBP8, FKRP, FLACC1, FLNB, FLNC, FMN1, FMR1, FNBP1L, FNDC3B, FNIP1, FOXN3, FOXO1, FOXO3, FOXO3B, FREM1, FRMD4B, FSBP, FSD1, FTCDNL1, FUBP1, FUCA2, FUT4, FUT6, FXYD7, FZD7, G2E3, GAB1, GABARAP, GABPB1, GABRR2, GALK2, GALNS, GALNT11, GALNT12, GALNT4, GALNT7, GALNTL6, GAPT, GAREM2, GARNL3, GAS2, GAS6, GATM, GBA1, GBP4, GBP7, GCSAML, GDF11, GFOD1, GGTA1, GH1, GHRL, GIGYF1, GIMAP2, GIPC3, GLB1, GLCCI1, GLDC, GLI2, GLI3, GLO1, GLT8D1, GLYR1, GMEB2, GMFB, GMFG, GNA11, GNA12, GNA13, GNAI1, GNG11, GNG7, GNL1, GNMT, GOLGA7, GOLT1B, GPATCH8, GPC6, GPHN, GPR12, GPR137C, GPR146, GPR173, GPR32, GPR82, GPR85, GPRC5D, GPRIN3, GPT2, GRAMD1B, GRAMD1C, GRK5, GSTA4, GTF2B, GTF2E2, GTF2H4, GTF2IRD2B, GTF3C5, GTSF1, GUCA1B, GUK1, H1-0, H1-10, H2BC5, HAGHL, HBP1, HDAC3, HEATR5A, HECA, HECTD2, HEG1, HELLS, HELZ2, HEMGN, HERC1, HES6, HEXA, HEY2, HIBADH, HIC2, HID1, HIF1A, HM13, HMCES, HMCN1, HMGA2, HMGB1, HMGB3, HMGN2, HMGXB4, HMOX2, HNRNPA0, HOMER3, HOPX, HS3ST1, HSBP1, HSD17B4, HSD3B7, HSDL2, HSH2D, HSPA13, HSPA1A, HTR1F, HYAL1, HYAL2, HYAL3, IBA57, ICOSLG, ID2, IDE, IFIT1B, IFITM1, IFITM10, IFITM3, IFNLR1, IFT20, IGF1, IGFBP2, IGL, IGLL1, IGLL5, IGSF10, IGSF11, IL10RA, IL11RA, IL12RB2, IL15, IL17RC, IL18, IL1B, IL21R, IL2RA, IL2RG, IL5RA, IL6ST, ILF3, ILK, INAFM1, INAFM2, ING3, INHBC, INO80, INPP5A, INSYN2A, IQCK, IQSEC1, IRF2BPL, IRF4, IRF9, IRS1, ISCA1, ISG20, IST1, ITFG1, ITPKA, ITPR3, ITPRID2, JAKMIP3, JAM2, JCAD, JCHAIN, JPT1, KANK1, KAT6A, KAT7, KBTBD4, KBTBD8, KCNA3, KCNA5, KCNH8, KCNIP1, KCNJ1, KCNK10, KCNK12, KCNN3, KCNQ3, KCNQ5, KCTD1, KCTD15, KCTD18, KCTD2, KCTD6, KCTD7, KDM3B, KHDC1, KHDRBS2, KHNYN, KIAA1958, KIF19, KIRREL1, KLC1, KLC3, KLF3, KLF9, KLHDC8A, KLHL13, KLHL24, KLHL3, KLLN, KLRB1, KMT2A, KRT1, KRT18, KRT23, KRT5, KRT7, KRT8, KRTCAP3, KSR1, KTN1, KY, L3MBTL4, LAG3, LAMA3, LAMP1, LAMP2, LANCL2, LANCL3, LCA5L, LCN12, LDLR, LDLRAD4, LDOC1, LEMD2, LEMD3, LENG8, LETMD1, LGI4, LGMN, LGR6, LGSN, LHX6, LIG3, LILRA4, LIMCH1, LIMD1, LINGO3, LLPH, LMAN2, LMBR1L, LMLN, LMO4, LOC102723407, LOC102724971, LPAR4, LPAR6, LPCAT2, LPIN2, LPIN3, LPXN, LRCH1, LRFN2, LRFN4, LRMDA, LRP2BP, LRP6, LRRC2, LRRC34, LRRC46, LRRC56, LRRC8B, LRRIQ3, LRRIQ4, LRRN2, LRRTM2, LSM10, LSM14A, LTC4S, LTK, LUZP1, LY6G5B, LY9, LYRM4, LYRM9, LYSMD4, M6PR, MAB21L1, MACIR, MACROD2, MACROH2A2, MAD2L2, MAF, MAGED4, MAGED4B, MAMDC2, MAN1A1, MAN2B1, MANBA, MAP1LC3A, MAP2K7, MAP3K14, MAP4K3, MAP4K5, MAP6D1, MAPK12, MAPK7, MAPK8, MAPK8IP3, MAPKAPK2, MARCHF3, MARCHF5, MAST4, MBD5, MBIP, MCAT, MCC, MCF2L, MCUB, MDFI, MDM4, ME2, ME3, MED13, MED13L, MED28, MED9, MEF2A, MEI1, MEIG1, METRN, METTL22, MFAP4, MFSD1, MGAT5B, MGMT, MICALL1, MICALL2, MICOS10, MIER3, MINK1, MIPEP, MITF, MKLN1, MKNK2, MLEC, MLLT1, MLLT10, MLLT3, MLXIP, MMD, MMGT1, MMP11, MMP28, MN1, MNMIP1, MOB1B, MOCS2, MORN4, MOSPD1, MOXD1, MPO, MPP1, MPRIP, MPST, MPZL1, MRC1, MRC2, MRPL10, MRPL18, MRPL38, MRPL9, MRPS34, MSN, MSR1, MSRB2, MST1R, MT1E, MTAP, MTARC2, MTCH1, MTFR1, MTLN, MTMR1, MTMR10, MTRF1L, MTSS2, MTURN, MTX2, MUC19, MUC4, MUL1, MUS81, MXD3, MXD4, MXI1, MYBPC2, MYL11, MYL6B, MYLK, MYO5B, MYO7B, MYO9B, MYSM1, MZB1, MZT2A, NAA16, NAA30, NAA38, NAALADL2, NAB1, NACA, NBPF1, NBPF12, NCAM2, NCAPH2, NCF4, NCOA2, NCOR1, NCSTN, NDFIP1, NDRG1, NDST3, NDUFAF1, NECAB3, NECTIN1, NEFH, NEIL1, NEK11, NETO2, NEURL1B, NFE2, NFE2L3, NFS1, NFU1, NGFR, NINJ2, NKD2, NKPD1, NLGN3, NLGN4Y, NLN, NLRP7, NME7, NMNAT3, NOCT, NOMO1, NOP53, NOS2, NPAS1, NPHP1, NPIPB6, NPPC, NPR3, NPTX2, NR1I2, NR2C2, NR3C1, NR5A2, NRG4, NRIP1, NRP1, NSF, NSMCE4A, NSMF, NSUN3, NT5DC1, NTN1, NTNG2, NUAK2, NUCB2, NUDT19, NUDT4, NUDT4B, NUDT8, NUGGC, NUMBL, NUPR1, NUTM2B, NXPH3, OAZ3, ODAD1, OMA1, OPTN, OR14L1, OR2AK2, OR2T8, ORMDL2, OSBPL5, OSER1, OSTM1, OTOA, OTUD3, OTULIN, OVGP1, OXLD1, P2RY14, P2RY4, P3H1, P3H2, P4HA3, PACS2, PACSIN1, PACSIN2, PAG1, PAGE2B, PAIP2, PAK2, PALLD, PAN3, PANK1, PANK3, PAPSS1, PAQR5, PAQR6, PARD3, PARP14, PARP3, PARP4, PARP6, PAXX, PCBD1, PCBP2, PCDHGA10, PCDHGA11, PCDHGA12, PCDHGA9, PCDHGB1, PCDHGB7, PCDHGC3, PCDHGC4, PCDHGC5, PCED1A, PCGF5, PCYOX1, PCYOX1L, PDE12, PDE1A, PDE1B, PDE9A, PDGFC, PDGFRB, PDIA4, PDK1, PDLIM5, PDS5B, PEAK1, PEAR1, PEF1, PELI2, PET100, PEX11G, PEX16, PEX39, PFDN1, PFDN6, PFKFB2, PGM2, PHC3, PHETA2, PHEX, PHF13, PHF2, PHLPP1, PHLPP2, PIAS2, PIDD1, PIERCE2, PIGG, PIGH, PIGQ, PIGT, PIGX, PIK3CA, PIK3CB, PIK3IP1, PIK3R1, PIK3R6, PIMREG, PIN1, PINX1, PIP5K1B, PIP5KL1, PISD, PITPNM3, PIWIL4, PKD1L3, PLCB1, PLCB4, PLCG1, PLCL2, PLEK, PLEKHG2, PLEKHH1, PLGLB2, PLOD1, PLPBP, PLPPR3, PLTP, PLXDC2, PLXNA1, PLXNA4, PMF1, PMP22, PNP, POLR2C, POLR2L, POLR2M, POLR3F, POU2AF1, POU2F1, POU6F1, PPID, PPM1H, PPM1J, PPM1L, PPP1R11, PPP1R16A, PPP1R16B, PPP1R26, PPP2CA, PPP2R2B, PPP2R2D, PPP3CC, PPP4R3A, PRCP, PRDM1, PRDM11, PRDX4, PREX1, PRKAB2, PRKAR1A, PRKCA, PRKCD, PRKCE, PRKCH, PRKD2, PROB1, PROSER2, PRR15, PRR29, PRRG1, PRRG4, PRSS12, PRSS23, PRSS27, PRTFDC1, PRXL2A, PSD2, PSD3, PSMB8, PSME3, PSME4, PSMG2, PSPH, PTAR1, PTGES2, PTGIR, PTGIS, PTH1R, PTHLH, PTK2, PTPDC1, PTPN1, PTPN22, PTPN3, PTPN6, PTPN7, PTPRD, PTRH1, PTX3, PVR, PXK, PXYLP1, QRICH1, QSOX1, RAB10, RAB11A, RAB12, RAB14, RAB30, RAB32, RAB34, RAB39B, RAB3GAP1, RAB40B, RAB43, RAB5IF, RAB7A, RAB8A, RAB9A, RABEPK, RAD51C, RAD54L2, RAG2, RAMP1, RANBP2, RAP1GAP2, RAPGEF1, RAPGEF2, RAPGEF6, RAPGEFL1, RASA2, RASD1, RASGRP3, RBM17, RBM27, RBM3, RBM38, RBM6, RBMS3, RBMXL1, RBPMS, RBPMS2, RBSN, RC3H2, RCAN2, RDH5, RECK, REEP1, REEP6, RELN, REPS1, RERE, REST, RETREG1, RFC1, RFLNA, RFTN1, RFWD3, RFX2, RGPD1, RGPD2, RGPD3, RGPD4, RGS10, RGS13, RGS18, RGS9, RGS9BP, RICTOR, RIMKLB, RIMS3, RINT1, RIOK3, RMC1, RMND5A, RMP64, RNASE2, RNASE3, RNF103, RNF11, RNF145, RNF152, RNF19A, RNF207, RNF24, RNF26, RNF38, RNH1, RNMT, RNPC3, RO60, ROGDI, ROM1, ROPN1L, RP1L1, RPP25, RPUSD2, RRAS2, RRM2, RSPH3, RTL5, RTN4, RUBCNL, RUFY1, RUNX1, RUNX2, RUNX3, RWDD2B, RXFP1, RXYLT1, S100A16, SACK1B, SACK1H, SAGE1, SALL2, SAMD15, SAMD4B, SAMD8, SAMSN1, SAR1B, SARM1, SATB1, SAV1, SBF2, SCAMP1, SCAMP5, SCAND1, SCLT1, SCN2A, SCN3A, SCN4B, SCNN1A, SCP2, SCT, SCUBE2, SDC1, SDE2, SDF4, SDK2, SDR39U1, SDS, SEC24B, SEC31B, SEC61A2, SECISBP2, SECISBP2L, SELENBP1, SELENOI, SELENOO, SELPLG, SEMA3C, SEMA6A, SENP1, SENP2, SENP5, SENP8, SEPSECS, SEPTIN9, SERHL2, SERPINB9, SESN1, SESN3, SESTD1, SETBP1, SETD1A, SETD2, SF3A2, SFSWAP, SFXN1, SFXN5, SGCE, SGIP1, SGK3, SGMS1, SGSM1, SH2D4B, SH3BGR, SH3BP4, SH3D19, SH3PXD2B, SH3TC1, SHB, SHROOM2, SHROOM4, SIAH1, SIAH2, SIGLEC15, SIRPB2, SLAMF1, SLC14A2, SLC16A1, SLC16A10, SLC16A14, SLC16A3, SLC16A4, SLC18B1, SLC23A1, SLC23A2, SLC24A4, SLC25A16, SLC25A20, SLC25A29, SLC25A3, SLC25A30, SLC25A39, SLC25A4, SLC26A8, SLC27A2, SLC27A4, SLC2A13, SLC2A4, SLC2A5, SLC2A8, SLC35D1, SLC35E4, SLC35F3, SLC35G2, SLC37A1, SLC37A3, SLC38A10, SLC38A2, SLC39A11, SLC39A6, SLC3A1, SLC41A1, SLC45A3, SLC46A1, SLC4A4, SLC5A10, SLC60A1, SLC67A1, SLC71A1, SLC7A3, SLC9B1, SLC9D1, SLCO3A1, SLCO5A1, SLF1, SLFN11, SLFN12, SLU7, SMAD1, SMAD3, SMAD4, SMARCA2, SMARCD1, SMARCE1, SMDT1, SMG5, SMIM10, SMIM13, SMOC1, SMPD3, SMURF2, SNORC, SNRK, SNRPB, SNRPN, SNTB1, SNURF, SNX10, SNX25, SOCS2, SOCS5, SOHLH2, SON, SORBS2, SORBS3, SOSTDC1, SP3, SP6, SPAG6, SPARC, SPART, SPATA13, SPATA17, SPATA32, SPATA6, SPATS2, SPESP1, SPHK1, SPIB, SPN, SPOCK3, SPPL2B, SPRED1, SPRED3, SPRY1, SPRY2, SPTLC1, SPTLC2, SREBF1, SRGAP3, SRP19, SRPK3, SRSF11, SRSF7, SSC4D, SSH3, ST3GAL1, ST3GAL4, ST6GALNAC4, ST6GALNAC6, STAC, STAP2, STAR, STARD4, STARD5, STARD9, STAT4, STAT6, STAU2, STEAP3, STIM1, STIMATE-MUSTN1, STIP1, STK16, STK24, STK32B, STON2, STRIP2, STT3A, STYXL1, SUCLG1, SUCNR1, SUMF2, SUMO1, SUMO3, SYF2, SYNE3, TAB2, TAF1, TAF11, TAF12, TAF5L, TAF8, TALDO1, TAS1R3, TATDN2, TAX1BP1, TBC1D15, TBC1D20, TBC1D25, TBC1D30, TBCE, TBCK, TBL2, TBPL1, TBX3, TBXAS1, TCAF2, TCEANC, TCF4, TCN2, TCP11L2, TCTN3, TEKTIP1, TENT4A, TENT5A, TET1, TEX29, TEX30, TFCP2, TFPI, TGFB3, TGFBR1, TGFBRAP1, THAP12, THBS1, THEM4, THNSL1, THSD7A, THUMPD2, THY1, TIAM2, TIE1, TIFA, TIMM8B, TIMMDC1, TIMP2, TIMP4, TINAGL1, TINCR, TJP2, TLCD3B, TLE5, TM4SF1, TM7SF3, TM9SF4, TMCC2, TMEM102, TMEM117, TMEM128, TMEM150A, TMEM178A, TMEM18, TMEM200A, TMEM216, TMEM218, TMEM219, TMEM221, TMEM250, TMEM263, TMEM268, TMEM41B, TMEM43, TMEM50A, TMEM53, TMIGD2, TMPRSS13, TNFRSF13B, TNFRSF14, TNFRSF17, TNFRSF21, TNFSF13B, TNS1, TOMM20L, TOR1A, TOR1B, TP53INP1, TPGS1, TPM2, TPMT, TPP1, TPPP3, TRABD, TRAPPC5, TRIM13, TRIM32, TRIM39, TRIM6, TRIM62, TRIM73, TRIM9, TRIP10, TRIP6, TRMO, TRMT9B, TRPS1, TSC22D1, TSEN54, TSGA10, TSHR, TSNARE1, TSPAN14, TSPAN15, TSPAN2, TSPAN7, TSSK3, TST, TSTD3P, TTC17, TTC28, TTC32, TTC36, TTC39A, TTC7A, TTLL1, TTYH1, TUBA8, TUBG2, TXNIP, TXNRD3, TYW1, TYW1B, UBA52, UBASH3B, UBE2D2, UBE2F, UBE2V1, UBE2V2, UBP1, UBXN1, UBXN6, UBXN7, UBXN8, UCK1, UEVLD, UFD1, UGDH, UGGT1, UGGT2, UNKL, UPK3B, USF3, USP18, USP34, USP38, USP45, USP6NL, USP7, UST, UTRN, VAMP2, VAMP8, VAT1, VEZF1, VHL, VKORC1, VKORC1L1, VMP1, VPREB1, VPS35, VPS37A, VPS39, VPS4A, VPS51, VSIG10L, VSTM4, VWCE, WASHC5, WASL, WBP2NL, WDR12, WDR25, WDR35, WDR45, WDR83, WDR93, WFS1, WHAMM, WHR1, WNT5A, WNT9A, WTAP, WWC2, WWC3, WWTR1, XAB2, XIRP2, XPNPEP1, XPO7, XRN1, XYLT1, XYLT2, YDJC, YOD1, YPEL3, YTHDC2, YY1, ZBED1, ZBTB14, ZBTB18, ZBTB20, ZBTB37, ZC2HC1C, ZC3H12C, ZC4H2, ZCCHC14, ZCCHC17, ZDHHC15, ZDHHC17, ZDHHC23, ZFHX2, ZFP91, ZFPM1, ZFPM2, ZFYVE1, ZGRF1, ZHX3, ZIK1, ZMAT5, ZMIZ1, ZMYND12, ZNF124, ZNF136, ZNF141, ZNF154, ZNF207, ZNF251, ZNF256, ZNF263, ZNF275, ZNF286A, ZNF333, ZNF334, ZNF345, ZNF358, ZNF367, ZNF414, ZNF418, ZNF426, ZNF446, ZNF449, ZNF451, ZNF461, ZNF462, ZNF512B, ZNF532, ZNF548, ZNF581, ZNF586, ZNF595, ZNF606, ZNF627, ZNF639, ZNF652, ZNF692, ZNF699, ZNF709, ZNF726, ZNF773, ZNF776, ZNF786, ZNF804A, ZNF814, ZNF821, ZNF829, ZNF844, ZNF880, ZNG1A, ZNG1E, ZNRD2, ZRANB2, ZSCAN23, ZSCAN31, ZZEF1
Column: 41467_2024_46134_MOESM12_ESM.xlsx-Supplementary_Data_9-Supplementary_Data_09_Differential_expressed_genes_in_RUNX1-mutated_AML

Paper: PMC10901781
